Paper: PMC12352725
Source: Rummagene, which extracts columns of genes from supplementary tables. Genes are given as human symbols even where the study used another organism, and not in the table's order.

Column: CPLU-90-e202500292-s001.pdf-2-C2; CPLU-90-e202500292-s001.pdf-12-C2
Genes (18): BBS9 C12orf57 C3 C4A C5 C6 C7 C9 CD82 CKLF MIEN1 NUCLEOLIN PLAC8 POLR3F POLR3G POLR3H SUPT20H TBL1XR1

Column: CPLU-90-e202500292-s001.pdf-5-C31
Genes (5): CD82 CKLF MIEN1 POLR3F POLR3G

Column: CPLU-90-e202500292-s001.pdf-13-N1
Genes (13): BBS9 C2 C3 C4A C5 C6 C7 CD82 MIEN1 POLR3G POLR3H SUPT20H TBL1XR1

Column: CPLU-90-e202500292-s001.pdf-14-Ato
Genes (9): BBS9 C12orf57 C2 C3 C4A C5 C6 C7 C9

Column: CPLU-90-e202500292-s001.pdf-14-Ato_1
Genes (8): C12orf57 C2 C3 C4A C5 C6 C7 C9

Column: CPLU-90-e202500292-s001.pdf-16-C22
Genes (6): BBS9 MIEN1 NUCLEOLIN POLR3G POLR3H TBL1XR1
